Paper: PMC7789600
Source: Rummagene, which extracts columns of genes from supplementary tables. Genes are given as human symbols even where the study used another organism, and not in the table's order.

Column: 13148_2020_957_MOESM2_ESM.xlsx-Sheet1-Gene; 13148_2020_957_MOESM5_ESM.xlsx-Genes-Category
Caption: The discovery stage (N = 166**2**)  Additional file 2: Table S2. Epigenome-wide association study (EWAS) of metabolic measures. Presented are CpG site-metabolic measurement pairs statistically significantly associated in the KORA F4 discovery study. Results for the discovery analysis in KORA (“KORA”), the sensitivity analysis in KORA (“_KORA_Sens”), LOLIPOP (“_LOLIPOP”), NFBC1966 (“_NFBC”), and Young Finns (“_YFS”) studies, as well as the results for the meta-analysis (“_MA”) of these three replication studies, are presented. The scaled coefficients of the sensitivity analysis in KORA (“Coef_KORA_scaled”, i.e., both the log-transformed metabolite measure and methylation beta value were z-transformed prior to analysis) are also presented. The coefficients and p values for the discovery KORA analysis were calculated based on the results of 10 MICE imputed datasets and combined using the commands pool.scalar and micombine.chisquare, from the R packages mice and micetools, respectively. Discovery (KORA F4) significance based on p value < 4.73e−10; meta-analysis significance based on p value < 1.80e−4 (based on 274 pairs tested for replication). Gene, CHR, and Pos: gene, chromosome, and position annotation for the CpG site taken from the Illumina 450 K annotation file; Coef: coefficient of the CpG site from the regression analysis; SE: standard error of the coefficient; P: p value for the regression coefficient; N: number of observations; P_Bonf: Bonferroni-corrected p value for the given analysis; Explained_variance_KORA: percentage of explained variance of the log-transformed metabolic measure by the CpG; Stat_Sig_MA: statistically significant in the meta-analysis of the three replication studies. Unless otherwise specified, all coefficients are change in natural log-transformed metabolite measurement unit (as given in Additional file 1: Table S1) per unit increase in methylation (beta value on 0–1 scale)
Genes (11): ABCG1 CPT1A DHCR24 FADS1 FADS2 PHGDH SCD SLC1A5 SLC7A11 SREBF1 TXNIP

Column: 13148_2020_957_MOESM17_ESM.xlsx-Sheet_1-Gene; 13148_2020_Article_957.nxml--Gene
Caption: phenotype pairs significantly associated in model 1 or model 2 (Table 3; Additional file **17**)  Additional file 17: Table S13. ROC curve analysis for significant CpG-outcome associations: Presented are the areas under the curve (AUC) for the receiver operating characteristic (ROC) curve analysis for each outcome-CpG pair for which there exists a statistically significant association for either M1 or M2 (Table 3). Presented are the results for the intercept (mean) model and the model with the CpG sites and no other covariates; for M1 without and with the CpG site; and for M2 without and with the CpG site. Presented are the AUCs for the respective ROCs, and a p value for the null hypothesis that the addition of the CpG site to the model has no effect on the predictive performance of the model. The p value was determined using the R package pROC [87], command roc.test, method “bootstrap”. The analysis was run in the KORA F4 dataset, and, to ensure comparability of the results, the ROC curves were generated using individuals with no missing values in any of the outcomes or covariates, and the methylation data were mean imputed
Genes (7): ABCG1 CPT1A DHCR24 PHGDH SLC7A11 SREBF1 TXNIP

Column: 13148_2020_957_MOESM14_ESM.xlsx-Sheet1-Gene; 13148_2020_957_MOESM16_ESM.xlsx-Sheet1-Gene
Caption: 4: Supplemental Results and Methods: Associations with metabolic ratios from additional pathways, Additional file **14**  Additional file 14: Table S10. Results of the associations with additional metabolic measure ratios as proxies of enzymatic activity or linked to metabolic disease. Results for all 12 replicated metabolic measure-associated CpG sites associations are shown. Presented are the coefficient (Coef) of the CpG site from the regression analysis, standard error of the coefficient (SE), p value of the coefficient (P), Bonferroni-corrected p value (Bonf_P) and number of observations for the model (N). A Bonferroni-corrected p value threshold of p < 0.05/(60 * 12) ≈ 6.9e−5 is used for statistical significance. All coefficients are change in difference of natural-log transformed metabolite measurement units (as given in Additional file 1: Table S1, i.e., log(metabolite 1) − log(metabolite 2)) per unit increase in methylation (beta value on 0–1 scale)
Genes (8): ABCG1 CPT1A DHCR24 PHGDH SCD SLC7A11 SREBF1 TXNIP

Column: 13148_2020_957_MOESM12_ESM.xlsx-Sheet1-CpG_annotated_gene
Caption: transcripts within 1 Mb in blood, adipose tissue, and liver (Table 2; Additional file **12**)  Additional file 12: Table S8. Results of gene expression analysis of CpG sites associated with metabolic measures. Displayed are the FDR (Benjamini-Hochberg, < 0.05) statistically significant associations between metabolic measure-associated CpG sites and expression transcripts in cis in whole blood (KORA F4, 480 CpG-transcript pairs examined), subcutaneous fat (TwinsUK study, 521 pairs examined) and liver (Karolinska Liver Bank cohort and the Dutch tissue cohort MORE/BBMRI obesity cohort, 271 pairs examined). FDR-adjusted p values were calculated for each tissue separately. “Probe ID” and “Transcript_annotated_gene”: transcript ID and annotated gene from the Illumina annotation files. “Distance”: distance between the CpG and the transcript according to the annotation files. CHR: chromosome; Distance: distance between the CpG and the transcript based on positions given in the annotation files; Coef: beta-coefficient; P: p value; FDR: FDR-corrected p value; Bonf_P: Bonferroni-corrected p value; N: number of observations in the model; “replicated_BIOS”: whether the association (where the CpG is matched directly, but the transcript is matched by annotated gene only), with consistent direction of effect, is found in the FDR < 0.05 significant BIOS QTL database. An “-” indicates the CpG-gene expression pair is not found in the FDR < 0.05 significant results in BIOS. All coefficients are change in log2- transformed expression intensity per unit increase in methylation (beta value on 0–1 scale), except for subcutaneous fat, which is correlation assessed using the R-package rmcorr
Genes (6): ABCG1 DHCR24 PHGDH SCD SREBF1 TXNIP

Column: 13148_2020_957_MOESM12_ESM.xlsx-Sheet1-Transcript_annotated_gene
Genes (12): ABCG1 CHUK COX15 DARS2 NDUFB8 PAX2 PEMT PHGDH SCD SHMT1 SREBF1 TTC4

Column: 13148_2020_Article_957.nxml--Transcript_annotated_gene
Caption: were related to type 2 diabetes (T2D), obesity, myocardial infarction (MI), or hypertension (Table **3**)  Results of the investigation into associations between CpG sites associated with metabolic measures and clinical outcomes, and the effect on associations when adjusting for lipid-lowering drug intakeP_M1TXNIPABCG1DHCR24CPT1ALINC00263PHGDHSLC7A11SREBF1
Genes (6): ABCG1 PEMT PHGDH SCD SHMT1 SREBF1

Column: 13148_2020_957_MOESM11_ESM.xlsx-Sheet1-UCSC_RefGene_Name_CpG
Caption: 161 CpG-metabolite associations became non-significant due to the influence of cis-SNPs (cis-methQTLs) (Additional file **11**)  Additional file 11: Table S7. Genetically influenced CpG site-metabolic measure associations. Results for the cis-SNP analysis are presented. “Coef_discovery” and “P_discovery”: coefficient and p value for the discovery analysis for the given CpG site-trait pair. “Count_conf_SNPs”: number of SNPs which, when added singly to the metabolic measure-CpG site regression model, cause the pair to lose its statistical significance, as defined by the discovery threshold (p = 4.73e−10). “Coef_adj” and “p_adj”: coefficient and p value of the CpG in the model with the addition of the SNP causing the greatest effect (largest change in p value). “top_SNP”: name of the SNP causing the largest effect. “Loses_significance” indicates whether the addition of any SNP to the CpG-metabolic measure regression model causes the association to lose significance (i.e., “Count_conf_SNPs” > 0). “Probable_SNP_confounding” indicates the addition of at least one single SNP to the model renders the association insignificant and drastically alters the results, indicated likely SNP confounding by 1 or more SNPs. NAs within the table indicate the absence of a SNP fulfilling the requirements of our conditional analyses for the CpG-metabolic measure pair (i.e., the absence of a SNP being associated with both the CpG site and the metabolic measure). CHR: chromosome, pos: position, UCSC_RefGene_Name_CpG: annotated gene name of the CpG site, all as given by the Illumina manifest file. N: number of observations in the model incorporating the SNP. All coefficients are change in natural-log transformed metabolite measurement unit (as given in Additional file 1: Table S1) per unit increase in methylation (beta value on 0–1 scale). *Drastic increase (factor > 100) of p value after addition of the SNP to the regression model
Genes (10): ABCG1 CPT1A DHCR24 FADS1 FADS2 PHGDH SCD SLC7A11 SREBF1 TXNIP

Column: 13148_2020_957_MOESM10_ESM.xlsx-Sheet1-Gene
Caption: we performed searches in the EWAS Atlas and the MRC-IEU EWAS Catalog (Additional file **10**)  Additional file 10: Table S6. Results of look-ups in two epigenome-wide association study (EWAS) catalogues, the EWAS Atlas [39] (Source: “EWAS_Atlas”) and the EWAS Catalog [40] (Source: “EWAS_Cat”). Shown are the catalogue results (significantly associated CpGs and traits) for all CpGs from our replicated metabolic measure-CpG associations (16 CpG sites total). Chromosome (CHR) and chromosomal position (Pos) taken from the Illumina HumanMethylation450 v1.2 Manifest File, available from the Illumina website
Genes (9): ABCG1 CPT1A DHCR24 FADS2 PHGDH SCD SLC7A11 SREBF1 TXNIP

Column: 13148_2020_957_MOESM9_ESM.xlsx-Sheet_1-Gene
Caption: a Bonferroni-corrected significance threshold of p = 0.05/(8 × 468151) = 1.34e−8 (Additional file **9**)  Additional file 9: Table S5. Results of the EWAS of metabolite measure principal components. Presented are the statistically significant (Bonferroni-adjusted P < 1.34e−8) results of the EWAS of the first 8 principal components of the metabolite measures data in the discovery cohort KORA F4. CHR: annotated chromosome of the CpG site; Pos: annotated chromosomal position of the CpG site; Coef: coefficient of the CpG site in the regression model; SE: standard error of the coefficient; P: p value; PC_explained_var: Explained variance of the metabolite principal component
Genes (6): ABCG1 CPT1A FADS2 SCD SREBF1 TXNIP
